Paper: PMC10167317
Gene lists read by software from the paper's tables and supplementary files (Rummagene). Names were converted to human gene symbols, whatever the organism studied; row order is not kept.

Column: 12276_2023_969_MOESM2_ESM.xls-DEGs-DE_gene
Caption: construct a dynamic network model representing the transition state, differentially expressed genes (Supplementary Table **1**)  Supplementary Table S1
Genes (20): CD74 CD9 CTSH CYB5A EEF1D H3-3B HLA-DRA IGFBP7 MT-ATP6 NPC2 RPL18 RPL28 RPL3 RPS19 RPS24 RPS9 SCGB3A2 SFTPB SPP1 WFDC2
